Gene lists read by software from the paper's tables and supplementary files (Rummagene). Names were converted to human gene symbols, whatever the organism studied; row order is not kept.

Genes (6): GTF3A, SNAI2, NT5E, SOX10, CD44, GAPDH
Column: CPR-54-e13103-s001.xlsx-Sheet1-Supplemental_Table_1_List_of_the_primer_sequences_for_quantitative_RT-PCR_used_in_this_study
Caption: minutes at 72°C. The primer sequences used for PCR analysis are listed in Table **S1**  Table S1  Click here for additional data file

Genes (101): EDNRB, ALDH1A3, GASK1B, SNTB1, CAPN3, BCAR3, PMEL, MEF2C, PROSER2, CDK18, SCRG1, GLRB, PLP1, MEGF10, MMP15, COL22A1, CDH6, UGT8, NLGN4X, CELSR2, PLEKHA4, TTYH1, S100A10, MOXD1, PHACTR3, GDPD5, RELN, SMOC1, SORCS1, PLAT, SOX10, ITPR3, ADGRG6, ATP10B, RASSF4, NPL, RAB38, AFAP1L2, RBP1, GSN, SCN4B, DAGLA, SESN3, DLX1, GAS7, SH3KBP1, TBX2, SOCS2, EGFLAM, NGFR, KANK4, SLC15A3, INSC, PYGL, NLGN3, TENT5C, ENPP2, ERBB3, NCAM2, ADARB1, ITGA4, LAMA4, IGFBP5, FHDC1, POSTN, TRIM9, GFRA2, TFAP2C, CHN2, PHACTR1, RUBCNL, DDIT4, MITF, PMP22, KAT2B, L1CAM, ENOX1, NPR3, PLEKHH1, LPL, SPP1, ENC1, TGFBR3, IL17D, NDP, GRIK2, GNG2, ARHGEF3, ZEB2, SLC35F1, ALDH1A1, TGFBR2, ARPC1B, BCHE, ST8SIA5, SOX8, SORBS1, HEYL, PTPRZ1, CRYL1, RHOB
Column: CPR-54-e13103-s002.xlsx-Sheet2-Unnamed_0
Caption: expressed by more than 4‐fold between p75high and p75low cells are shown in Table **S2**  Table S2  Click here for additional data file

Genes (82): ANGPT1, FBLN5, DDIT4L, VEGFD, IRX2, SVEP1, MXRA5, SERTAD4, TMEM119, ISM1, FAP, MAB21L2, ID1, SEMA3A, CAPN6, PCOLCE, FHL2, FOXC1, SLIT3, GPC3, COL4A6, GAS2, BMP4, EPHA4, LUM, P3H2, PODXL, NPTX2, IRX3, GREM1, CHST15, TWIST1, GLT8D2, VCAM1, ZIC2, FLNC, CNTNAP2, CYP1B1, SIX1, BOC, LDB2, CLMP, COLEC12, PRSS35, ALPL, PROM1, CPE, MME, PTH1R, GAS1, PCDH19, VASN, CDH11, SIX4, NKD1, RIPPLY3, WNT2B, MAMDC2, CAVIN1, MECOM, WNT3A, MPP1, CSRP2, TGFBI, HAPLN1, BMP7, ROR2, DACH1, PDGFRA, CLIC6, COL3A1, TENM4, AHNAK, IRX5, ALCAM, DDR2, MFAP4, PRRX2, PRRX1, CCL2, KRT8, EEPD1
Column: CPR-54-e13103-s002.xlsx-Sheet2-Unnamed_3
Caption: expressed by more than 4‐fold between p75high and p75low cells are shown in Table **S2**  Table S2  Click here for additional data file

Paper: PMC8450125
